Gene lists read by software from the paper's tables and supplementary files (Rummagene). Names were converted to human gene symbols, whatever the organism studied; row order is not kept.

Genes (9): ACTG1, ARL6IP5, EEF1A1, EIF4A2, RPL17, RPL27, SYAP1, TUBA1B, TUBB6
Column: fnmol-10-00179.nxml--Gene_symbol
Caption: neuritin protein was fused in-frame with the GAL4 DNA-binding domain as the bait (Figures **1**)  Candidate genes coding proteins for Neuritin bindingNeuralizedSYAP1TUBB6TUBA1BJWAACTG1EEF1A1EIF4A2RPL17RPL27

Paper: PMC5462965
